Source: Rummagene, which extracts columns of genes from supplementary tables. Genes are given as human symbols even where the study used another organism, and not in the table's order.

Genes (5): TGFB3, TGFBR1, TGFB1, TGFB2, COL2A1
Column: ijms-20-00795.nxml--Gene

Paper: PMC6412363
